Paper: PMC11276483
Gene lists read by software from the paper's tables and supplementary files (Rummagene). Names were converted to human gene symbols, whatever the organism studied; row order is not kept.

Column: cimb-46-00421.nxml-Table_2-miR-326_Network
Genes (21): BRCA1 CTNNB1 EED ERG FOS FOSL1 GATA2 HDAC2 HIF1A HSF1 MITF MXI1 MYC NCOR1 NFIC NFKB1 POU2F2 STAT3 TAF1 TP53 USF1

Column: cimb-46-00421.nxml-Table_2-Unnamed_3
Genes (23): CREB1 E2F1 EGR1 EOMES EP300 ERG FOS GATA2 HDAC2 HIF1A MAX MYC MYCN NFIC NR3C1 NRF1 PML RELA STAT1 STAT3 TP53 XBP1 ZBTB7A
